Paper: PMC4303254
Gene lists read by software from the paper's tables and supplementary files (Rummagene). Names were converted to human gene symbols, whatever the organism studied; row order is not kept.

Column: NIHMS653150-supplement-SI_Table_5.xlsx-p1-Unnamed_4
Caption: model ANOVA. This analysis identified eighty genes with smoking responses modified by sex (p<0.005) (**SI Table 5**)
Genes (49): C1orf21, ADRB2, H3C7, MESP1, PPP2R2B, LAMC3, SLC4A4, ZC3HAV1L, GZMB, CORIN, CCL5, NKG7, CDHR1, GZMA, C1QTNF5, TBX21, AGPAT4, SLAMF7, ZDHHC21, TNNI3, DMXL1, AQP10, MYBPC3, SERPINA2, KLRG1, MYBL1, CMKLR1, KLRC4, EOMES, GPR68, GFRA2, FGFBP2, KLRC2, PADI2, S1PR5, NMUR1, NUB1, SNED1, UNC45B, FASLG, SLC9A9, SH2D1A, PTGDR, CACNG3, GNLY, AUTS2, ELOA2, LGALS8, LOC389831

Column: nihms653150.nxml--Gene_Symbol
Caption: female gene sets yielded only 13 genes (3%) that responded significantly in both sexes (**Table 2**)  Genes with significant differential expression in both male and female smokers showing the relative fold-change associated with smokingGRM5GPR15ELL3IVLANKRD33BTBXA2RAHRRRGS6RAB6BDHHNAV2KCNJ13SIGLEC11
Genes (13): AHRR, ELL3, GRM5, TBXA2R, IVL, DHH, KCNJ13, SIGLEC11, RGS6, NAV2, RAB6B, GPR15, ANKRD33B

Column: NIHMS653150-supplement-SI_Table_2.xlsx-ClassComparison_SmokingAll_50pe-Unnamed_9
Caption: expressed between smokers and non-smokers. We identified 300 genes with significantly different expression (p<0.005) (**SI Table 2**)
Genes (189): EEF1A2, COLGALT2, ITGA2B, GRM5, IVL, PI16, SASH1, ADH4, LRTM1, SIGLEC11, ADIRF, HEMGN, MAGEC1, MORN1, MYLK, TMEM54, CLDN5, UGT2B15, PRAMEF1, CMTM5, FSD1, SEMA3F, TRAPPC3L, HMBOX1, PSG2, CHRDL1, IGF2BP3, TFF1, MS4A2, PLPP4, MSX2, USHBP1, FGF3, TAT, CLU, ISM2, CLIC3, BCAS1, LRP5, CALD1, LIPG, NETO2, OR7A10, DUSP26, PIF1, CDK2AP1, TUBB1, PRTFDC1, ACRBP, PF4, ITLN1, ABLIM3, GATA2, SLC45A3, PDGFA, SERPINB7, SPARC, CLEC1B, DIPK1B, DHH, SACK1H, VIL1, NYNRIN, LIPI, KCNJ13, HDC, MPIG6B, CDK5R2, TBXA2R, CPA3, GUCY1B1, ITIH3, IRX6, KYNU, JAG2, MUC5AC, NEXN, CELSR2, ACR, SMCP, FSTL1, STARD8, INPP4B, TMEM52, P2RY6, CRYM, PPBP, KIRREL3, S1PR3, LMCD1, C1QTNF7, ENKUR, PRR30, NRGN, ALOX12, KRT86, RGS6, ADGRA3, PLEKHF1, SLC26A1, MPL, AHRR, KCNG1, JAM3, ZC2HC1C, F13A1, KIAA1755, TTC39A, SPATA25, AMELX, SLC22A6, CTHRC1, GNAZ, GAPT, MBNL3, RAB27B, LYSMD1, NTRK1, ACVRL1, SLC28A1, RAB6B, MYL9, EPHA2, ROBO2, PBX1, GGTA1, SH3BGRL2, ZNF185, SLC22A7, LENEP, GP1BA, CYP2F1, PRKAR2B, DNM3, NEK2, WNT11, SLC4A10, SMOX, EPPK1, UTS2, ESAM, GK5, NAV2, CXXC5, GNG11, SEMA3G, LTK, RIC1, GPR15, NPPC, ADAMDEC1, GALNT17, FAXDC2, ABCC4, NTN1, KRT76, PLVAP, ERICH6, CBARP, MPPED1, CX3CL1, L1CAM, FOXD4, GPR55, KIF19, KLHL6, CA2, TRIM42, EXTL1, CACNG1, ELL3, LYG2, FUT2, FBXL7, MEGF11, PTCRA, CBFA2T2, LCN8, RPRML, ATP9A, ADRA2C, ME1, FUCA1, AKR1C3, SCCPDH, ACY3, HECW2, SLC12A3, CSH1

Column: NIHMS653150-supplement-SI_Table_3.xlsx-ClassComparison_Male_p005-Unnamed_9
Caption: This analysis identified 175 genes significantly differentially expressed between male smokers and non-smokers (p<0.005) (**SI Table 3**)
Genes (107): PRR30, LENEP, XKR3, E2F2, CDK5R2, PIF1, SLC28A1, KCNG1, BMAL2, KCNJ13, SLC22A7, PLA2G2E, RUNX1T1, SACK1H, GRM5, CENPN, NTN1, TRPM3, SASH1, LMCD1, KIF19, KCNS1, PANK1, NLRP7, CACNG1, TDRD10, IRF4, GFRA2, ZNF415, GPR15, MEGF6, MAP1A, NAV2, ZBED2, BEND2, PALLD, ADGRA3, GALNT17, EEF1A2, GHRH, DUSP26, BRS3, ELOVL7, ADPRH, UTS2, HDC, TSPAN9, DIPK1B, LSAMP, RNF213, FUT2, PRND, CHST6, ASPHD1, DHH, ZDHHC21, STRN, LRP5, FUCA1, SIGLEC11, SERPINA2, RAB42, TBXA2R, GATA2, LYG2, NPPC, PPP1R1A, SLC12A3, DMBX1, FOXD4, FSTL1, NTRK1, PRR11, IVL, SLC9A9, USP54, ROR2, BOD1L1, EPPK1, FGF18, ADAM20, UNC45B, NEXN, SYCN, RAB6B, ZMAT4, MSX2, IGF2BP3, ELOA2, PTPRS, AHRR, CLEC1B, LYSMD1, SLPI, AKAP12, TF, PIGR, NCOR1, ZNF185, AOX1, SGSM1, CHRDL1, RGS6, FGF3, ELL3, MYBPC1, HCAR3

Column: NIHMS653150-supplement-SI_Table_4.xlsx-ClassComparison_Female_p005-Unnamed_9
Caption: class comparison identified 237 genes as differentially expressed (p<0.005) between female smokers and non-smokers (**SI Table 4**)
Genes (156): HK2, LGR6, JAG2, GRM5, AK4, PBX1, SLC39A2, AQP10, MMEL1, CCL5, LDHA, MYBL1, KLRG1, MYL9, FGFBP2, PLXNA4, GNLY, SPRY4, TBX21, AHRR, PI16, PHLDB2, CLDN5, IVL, FASLG, PLPP4, CLU, SMOX, CYP4F2, VENTX, FBXL7, GGTA1, PTGDS, DHRS2, GPR68, PPBP, WIF1, PYHIN1, NMUR1, PCDHB9, NFXL1, CLIC3, EXTL1, NUB1, DNM3, ZDHHC22, CRYM, DLG5, FAXDC2, GAPT, PRKAR2B, ZFYVE28, DAZ2, F2R, FPR2, MATK, DNAH12, PRSS23, TDRD12, SNED1, PTGDR, CTHRC1, CMTM5, AGPAT4, RIC1, CBARP, SPON2, SLC45A3, TBXA2R, PKD2L1, SLC1A7, PF4, KIF19, PGLYRP2, GZMA, PPP2R2B, ME1, ACY3, F13A1, ACRBP, MYO6, ADGRG1, TAT, NKG7, AKR1C3, RAB6B, PTCRA, ERGIC1, CA2, EOMES, DNAI2, C1QTNF5, KLRB1, TRAPPC3L, NYNRIN, HEATR9, SIGLEC11, PSG2, P3H2, NCR1, RAB27B, TFF1, C1orf21, CACNA2D2, NRGN, ACSBG1, SH3BGRL2, KIAA1755, TNNT2, LRP12, MYLK, KLRF1, SERPINB7, MXRA7, CPS1, LAMC3, LRRC3, NT5M, IRX6, SAMD3, LRRN3, UGT1A6, DHH, LTK, CRIM1, TMEM64, NAV2, GNAZ, MPIG6B, KCNJ13, SH2D2A, SH2D1B, COLGALT2, C1QTNF7, PROS1, ELL3, MEGF11, ARHGAP24, SLC4A10, KRT86, RGS6, S1PR5, F2, FOXA2, GSTA2, FSD1, ITIH3, SLC4A4, AUTS2, LRTM1, GPR15, HECW2, MBNL3, SLAMF7, MAGEC1, PDGFA
